Gene lists read by software from the paper's tables and supplementary files (Rummagene). Names were converted to human gene symbols, whatever the organism studied; row order is not kept.

Genes (10): ARC, CCL13, CCL17, CCL23, CCL27, CXCL11, CXCL9, PDGFB, SPP1, TSLP
Column: v1.xml-Table_1-Abbreviation

Paper: PMC5805631
